Paper: PMC10945808
Gene lists read by software from the paper's tables and supplementary files (Rummagene). Names were converted to human gene symbols, whatever the organism studied; row order is not kept.

Column: pnas.2307802121.sapp.pdf-1-Unnamed_0
Genes (10): CTSK, KLK14, PRSS3, PLAU, FAP, PRSS1, PRSS2, MMP10, F2, GZMA

Column: pnas.2307802121.sapp.pdf-1-Unnamed_1
Genes (9): MMP7, TMPRSS11D, MMP2, KLK14, MMP13, PRSS1, CTSK, PRSS2, PCSK1

Column: pnas.2307802121.sapp.pdf-1-Unnamed_2
Genes (6): CTSS, FURIN, MMP9, HGFAC, PRSS1, PRSS3

Column: pnas.2307802121.sd01.xlsx-Sheet1-Gene_Name
Genes (74): CTNNA1, CD44, SPG7, ITGA8, COL7A1, CLEC3B, LAMA2, TGFBI, ITGA1, ITGB1, THBS1, ITGB2, CDH1, ICAM1, ADAMTS1, LAMB1, TIMP3, SELL, ITGB5, ITGA5, MMP11, CTNND1, TIMP2, ITGB3, PECAM1, SPARC, COL12A1, TIMP1, ITGAM, COL1A1, CTNND2, MMP2, LAMA3, VCAN, FN1, CCN2, MMP15, ITGA2, COL4A2, VTN, ITGB4, CTNNB1, MMP3, COL5A1, COL16A1, ITGA4, ITGA7, ECM1, MMP9, ITGAV, LAMB3, COL8A1, MMP12, ITGA6, ITGA3, TNC, COL6A2, SPP1, MMP14, HAS1, LAMA1, MMP16, ADAMTS13, COL6A1, LAMC1, CNTN1, VCAM1, MMP1, SGCE, MMP10, MMP7, COL14A1, MMP13, ITGAL

Column: pnas.2307802121.sd02.xlsx-S2A-Protease
Genes (34): CTSB, KLK5, DPP4, CTSA, KLK10, KLK3, MMP10, PRTN3, CTSE, MMP2, MMP7, KLK7, KLK13, KLK11, CTSC, CTSD, KLK6, ADAMTS13, PSEN1, MME, MMP8, CTSL, PCSK9, ADAM8, CTSS, MMP9, PLAU, CTSV, ADAM9, MMP3, MMP1, MMP12, ADAMTS1, MMP13
